Gene lists read by software from the paper's tables and supplementary files (Rummagene). Names were converted to human gene symbols, whatever the organism studied; row order is not kept.

Genes (1923): PI4K2A, RAB39A, TBC1D4, AQP11, SULF2, PHLDB3, SKP1, EXOSC3, UBA5, UBE2S, ENOSF1, GSTA4, ZNF697, TNRC6B, FGF5, ZNF589, ARF3, PIAS1, GTF2E2, TFCP2, SIPA1, GALNT10, BAG4, WDR91, GAPVD1, ALS2, NAT10, DZIP1, TMEM175, STARD10, JMY, ATL3, UBE2D3, SPIN2B, RPS23, NKAPD1, C2orf72, CTIF, CRB1, EAF2, SPART, P2RY6, ERMAP, EIF2A, NUDCD1, NSG1, MYPN, RPAP3, CDIN1, ACACB, TSC22D4, CADM2, NHLRC3, KDM4B, COG5, KLHL12, CRNKL1, H2BC15, EPN3, DUSP28, H4C11, TENT5C, WLS, ZNF221, SAP18, CIAO1, URB2, KCNE5, IMPA2, FIBIN, PRR3, CELF3, CHD1L, RNF10, SF3B3, GSC, ARID1B, SRFBP1, ADAM9, CDK9, NUDT21, SLC6A11, CHML, FYTTD1, HOXA13, TMEM64, VAMP4, MCTP1, DHRS7, BMPR2, CSNK1A1, RHPN2, TMEM38B, PPP3CA, TGM2, DCBLD2, QTMAN, TLE2, IMMP2L, GADD45GIP1, BAIAP2L1, ZNF597, THG1L, GK5, SRSF1, CIT, CEP43, YAF2, SLC30A1, MME, CRAT, ABHD17B, TBC1D32, ASPH, GOLGA1, EIF4B, NLE1, TUT7, WDR4, ME1, CD180, PRPF4, SPAG4, GSTA1, TBC1D23, ZBTB41, PCBD2, SPON1, MGAT5B, TK2, NLN, ERCC6, REPS1, AJUBA, ESCO2, LPIN2, ADAMTS20, EVI2B, ATP1B3, HOXD11, CXCL10, MS4A7, RCL1, NEBL, MAPDA, SELENOF, OSER1, SHISA5, NIPA2, SRPRB, ST8SIA3, ARL13B, FUNDC2, PBK, GNAL, NARS2, RHOBTB1, ZSWIM7, GALNT1, DCDC2, ZBED5, ELF3, HINFP, WDHD1, MIEF2, METTL27, SLBP, CA5B, CIRSR, COLGALT1, SLC30A9, LRPPRC, PRKAA2, TMEM123, ZNF669, GATB, GSTO1, EVC2, NDNF, MAP3K7, GALNT9, GTPBP1, RWDD2B, BTBD9, FBXO30, IFRD1, TRIM59, SHPRH, MRS2, CCER2, XRCC5, SNX10, HIKESHI, PPARA, PSMB1, MTAP, ZNF561, SFXN1, GMPR2, TMX3, TBC1D15, POLR1G, ORC4, ZNF787, TRIO, IRX3, TNFSF9, CARHSP1, RIF1, QRSL1, ESF1, ITPRIPL1, ASNSD1, HS3ST3A1, CDC42EP3, PTPN9, EPSTI1, TRAF2, CBLL1, TAF8, LMAN1, CDK17, SLC2A5, ABCG1, TBPL1, VEZT, CHMP2B, RPL17-C18orf32, SLC50A1, TRIM29, COBL, GCNT1, TIE1, ZC3H14, DRC11, ANKLE2, PSMA1, GGCX, RIC1, MTDH, RC3H1, CDKN2AIP, ENDOD1, PLP1, DDX39A, ANKRD28, DYNLL2, MSRB2, H4C12, GPR143, LGI2, DIP2A, GCSH, BRI3BP, PPM1K, SDHAF2, TSPAN3, WDR5B, MTFR1, GSTA2, RANBP6, CEP55, TMEM267, ATP8B1, C6orf118, OSGEPL1, PCLAF, TGS1, GNPTG, MT1E, INTS4, FBXO28, TPM4, ZNF483, PRPF38A, DSC2, DHTKD1, ABCG2, ARRDC3, VRK2, IREB2, IP6K3, ZBTB25, PRRX2, HOMEZ, RSRC2, PDZD8, TMEM161A, HECTD2, NFKBIE, ANXA6, RSAD2, USP20, TTC9, PANX1, ZBTB10, GSTCD, ITPR1, EFCAB11, LYN, KRABD2, OXTR, RPL34, CTNNA1, GAS1, SURF4, CLIC4, CYB5B, BMPR1B, PPP4R3B, NHLRC2, IL13RA1, LSM8, AKAP6, ZNF93, SCP2, BLOC1S4, CFLAR, OTUD7B, DIRAS2, AFF3, C1orf53, OTUD4, SMIM17, IL15, CPSF6, WDR76, UHRF2, HDHD2, PDIA4, EFCAB13, PSMG4, PSMA3, POLR2K, RBSN, TOLLIP, GOLGA8B, PREPL, ZSWIM1, IL17RA, KLHL14, MYORG, ANAPC11, FKBP3, COMMD1, FYCO1, STRN4, WDR72, MFAP3L, RPL11, STMP1, SREK1IP1, MAF, RPE, CD55, KCNRG, GPD2, ZNF506, CPEB4, RNF11, FAM111B, PHYHIPL, DGKQ, PDE8A, ARPC5, GTPBP10, USP3, YARS2, AK7, TLR1, MON2, FN1, MANSC1, ATP5F1E, DCP2, NEK1, PMP22, RNF19A, PTER, NAB1, DENND4B, SQOR, SGIP1, GABRB3, ZNF525, TBXA2R, STRN, APMAP, FNDC3B, LTBP2, THAP3, TYW2, GRB10, IRF5, PHLDB2, CNOT8, JCAD, GPR180, IDE, COX20, PSMD14, DDX19A, RNF114, ERO1A, TMEM91, NFIA, SLC35F5, ZC3H7A, LRP12, PTPN4, SPINK5, SLIRP, POLR3G, ING2, ARHGAP20, TBC1D30, CRK, NR4A3, HAVCR1, GLUL, AHCTF1, PREX2, SPOCK1, LYSET, UBXN4, NDEL1, MTRF1L, TIMM10B, SAMD11, IDH3A, FECH, NAF1, GUF1, SOAT1, RAPH1, KLF2, CHRNB4, PPP1R3C, PKIA, PIAS2, C1QL3, STEAP4, ZNF417, NDUFS1, WDR43, PTCH1, ZNF700, RAD1, CRTAP, NRARP, FOXK2, BYSL, PJA2, ALX4, KTN1, RHOC, ASB1, ZNF326, TRNT1, EVA1A, DCK, SDHAF4, VMA21, TMEM215, HACD1, FERMT2, SRBD1, ATAD5, RPL19, FKBP9, DNAJC11, TDRP, DROSHA, TRIM24, NRIP1, PCDH10, MFN1, CREB1, GINS4, SLC25A16, NAA50, LDAF1, MOB3B, SERBP1, CFAP100, ZNF583, MSC, ANGPT2, TMEM154, PRIM1, DEPDC1B, FAM20B, CYP2E1, RBM27, UBE2K, CNNM2, UMPS, RTKN2, EEIG1, CAND1, TRAPPC4, IKBIP, SH3TC1, FN3K, ZC3H6, EXOC3L1, RRM2B, MTMR3, CCDC88A, STAC2, LGI4, IDI1, PCDH7, SYF2, LPGAT1, ZNF568, TPD52, ZNF681, GAREM2, NUDT6, SREBF2, TP53I11, ZNF550, IL32, ZBTB33, ZNF627, APOC1, CBLN1, ZFP42, ZNF132, OTULINL, PTCH2, STMN4, SNRPN, ADAM20, TRAFD1, ZNF460, ZNF316, ATP9A, ZNF574, ZCCHC10, TUSC1, CACNA1E, DIP2B, KRCC1, LEMD3, OTUB2, ZNF696, MAD2L1, MILR1, ZNF91, GBA2, ZRANB2, CLEC2D, COLEC10, AHNAK2, L3MBTL1, MGA, DDIT4, RNF169, COL1A2, BTG1, ACO1, DFFB, MYL6, ALDH6A1, POMP, PSMB2, HSBP1, CSRP1, SLFN5, MTMR2, ATXN3, GRK3, PASK, DCUN1D5, SYNRG, SPAG9, SMU1, ZNF391, EEIG2, IRS2, LAMC2, RPL14, ST8SIA4, HASPIN, ID4, VENTX, TDRD6, ADGRV1, YLPM1, SCD, CCDC43, DYNC1I2, MKRN3, IGFLR1, ANKRD12, CERS2, RAE1, KRIT1, DNAJC15, TP53RK, USP38, PRUNE2, ISG15, FLRT2, ATP11B, PPID, SYTL3, DENND1B, SDF2, PALLD, FLYWCH1, NOC4L, HAUS6, ACAD8, MED4, SHOC2, NUDT19, GPATCH2L, MFAP1, HMGN2, S1PR3, POLA2, FAM78A, RPL9, KCTD6, BECN1, CDC42SE1, ZFYVE9, GNPNAT1, RPL37, SRGAP1, PTEN, SNX13, CYP1B1, CFAP90, S100A2, PLCD3, SMC4, ZFP30, NCBP3, RYBP, EIF3E, IGSF11, SBSPON, LRRC28, CCNG1, PIP4P2, SLC31A1, GPR176, C22orf39, CERS6, SLFN12, TAX1BP1, NIT2, AKR7A2, CREG2, NAALADL2, PRKAG2, HMBS, LNPK, CKAP2L, MASTL, DNAJC10, SP6, NXPH3, PCDHB5, TIPRL, STXBP6, PANK3, SMPD2, ARHGAP22, EXTL2, ZYG11B, C14orf132, SLAIN1, KCNMB2, PRPF18, TRIP6, ZNF737, PTGR2, CCDC91, ELOC, DCAF4L1, ABLIM1, KIF11, NUFIP2, VPS4A, RMND1, SRD5A3, TMEM167A, FASN, ZNF74, WDR12, OSTF1, SACM1L, PTGFR, BMS1, LYPLAL1, LONRF2, NDUFV3, APOBEC3G, DPY30, TRIM4, ANKRD40, TRIM11, BCLAF3, DMXL1, PPME1, ZNF181, HNRNPA0, ACOX3, RDH11, ALG6, AK1, TIFA, WASL, LRRFIP2, CIAO2B, PTGR3, ZNF736, MAN2A2, TMEM9, TMX1, EDEM1, GLOD4, RAB8B, PRTFDC1, RPL21, MUC20, ADGRA3, IFT38, BACE2, CRIP3, NAPEPLD, RBM41, CYB5D2, XPA, ACSBG1, WDR33, PTAR1, NOL3, PTP4A2, WDR37, C8orf33, MTCH2, RPL37A, USHBP1, NUDC, PTPN2, HBS1L, RNF20, ADGRL2, TIGAR, TRAPPC6B, RBM25, MOSPD2, HSDL1, ERGIC2, HMGA1, IFIT1, CIP2A, LOX, GIMAP1, PIP4K2B, EDRF1, CDHR3, TNIP3, UBA6, ARID4A, ANKRD11, RABIF, MRPS11, BCR, NKPD1, SHMT1, RPAP2, TAF1D, PPIH, UBB, SPRYD7, MTERF3, P4HA1, SPTLC1, SIL1, CCNC, ZNF418, BAG2, TMPO, TMEM231, TMED3, SCUBE2, ATG10, LRRC1, RAB14, SZT2, SNX2, FAM135A, CCDC9, RHBDD1, CCDC126, TGIF1, LYSMD3, RALY, ETNPPL, RHOJ, DNM1L, C11orf91, SNX24, RGS17, HINT3, PRPSAP1, ACTR1A, MKRN2, GRAMD2B, ENOX2, APCDD1L, COLEC12, GART, TMEM65, PARVB, DNAJC16, PTBP3, MRPL24, IST1, PRMT7, ACOT13, TPGS1, ST3GAL6, S100A14, PPARGC1A, SLC44A3, WDR73, MZT1, HECW2, DCLRE1B, MRI1, OPTN, UTP4, HYCC1, UBXN6, COX16, PPM1N, STK17B, LONP2, SLC19A2, LAMA3, CDC14A, PPP2R1A, INSR, WDR41, BAG1, TM4SF18, GNB4, PTPN21, PM20D2, RIGI, KRTAP5-7, CBFA2T3, GNA14, COQ7, ZNF500, MTMR12, AP1S3, SCCPDH, BRD2, CUL3, SNAPC1, TMEM35B, SRXN1, PPP2R5E, SLC4A10, CIBAR1, NREP, CREBL2, YIPF3, ACER2, GPR22, RAD21, CTU1, RPL35A, HEATR3, VGLL3, SUGT1, GPR135, RHEB, WDR13, EMCN, ZNF462, RBM24, CTBS, EREG, ATF1, SDR42E1, HIBCH, ATP23, DMXL2, C1D, NUDT5, RPL31, SPATA2L, TBCEL, ELOVL2, ADAMTSL1, IK, UQCR10, ZNF251, FBXO9, RSL24D1, STX11, DCAF1, DCLRE1C, SLC15A2, FNDC5, DNAJC9, ZRANB1, SH3GLB1, POMK, PGAP6, LCORL, TMEM240, TDG, LHFPL2, APPL1, NUP50, ZSCAN16, VPS37A, ARHGAP35, FGFR1OP2, KYNU, CD164, ARL5A, DSG3, CFL2, SAMD8, CGAS, ZNF268, RNF150, THUMPD3, NGRN, STXBP1, ERH, GALNTL6, CDC42, RAB30, LHFPL1, MOCS2, PFDN4, CRPPA, GAN, KIF2A, SKIL, CANX, OCIAD1, TAF10, ZNF207, PTPN11, CCDC170, SMARCB1, PRKAR2B, SLC2A9, NRSN2, RALB, SYNJ2BP, NUDT8, SLC27A2, CGGBP1, ARHGEF28, SOCS2, LGR5, B3GALNT1, DDX21, HEY1, TMEM218, GATC, RERG, CBLN3, MAN1A2, TMPRSS15, RGP1, EXOC4, H2AZ2, UGGT1, HLA-E, ZNF451, PPT1, KRABD4, KIAA0753, LPCAT2, POLA1, ENPP1, HP1BP3, MTRR, COX18, RNF146, HAPSTR1, KIAA1328, TRAF6, EXOC1, HERC2, DNAJA4, TAF5, RABL3, PSAP, MORC3, HNRNPA3, MAP3K21, ZNF281, STS, SLC2A4RG, ZNF431, MED10, ST8SIA1, COPB2, NFS1, RAD51, ATP5MF-PTCD1, B3GLCT, TRIOBP, NAGPA, DESI1, CENPF, TEAD1, B4GALT5, SLC35E3, NAP1L1, TPGS2, STARD13, UBAC2, EPS15, MED13, MINDY2, STK17A, TMEM192, RETSAT, DNAJC22, THBS2, ASH2L, PAEP, TMOD1, ARHGAP18, GABRA2, CAAP1, TLL1, MGP, SMAP1, IL18BP, FUOM, SLC25A24, FBXW11, CAMK2D, ZNF706, HSD17B12, TFB2M, PIGK, INO80, ORMDL1, ADI1, KLB, ASB6, TFIP11, ZNF814, HEATR1, PHF20L1, ECHDC1, RABGEF1, PCM1, MYCT1, PPP1R1C, REV3L, SYN3, F11R, RMDN3, EID2, ASTN2, ISG20, ARV1, AFAP1, TIMM8B, HNRNPLL, SCMH1, AVL9, CNIH2, SURF6, RGS22, GABRB2, KNTC1, NBL1, PTPRR, GCC1, RAB3C, SNX16, MAP3K2, UTP15, DOCK11, CEP135, ACAD9, ASB8, FDX1, ECHS1, DGAT1, DAPK1, CPSF4, TPRA1, TLR6, DNAJC3, DENND4A, SLC25A32, REL, GPRIN3, C1GALT1, ZDHHC16, ETFRF1, USP31, MINDY3, CLMB, CCNJ, STAT3, UBA52, SRPK2, ADAT2, NT5DC3, RO60, KIAA1755, TMEM210, KBTBD2, ASPNAT, OPALIN, ACTR2, NDUFAF5, AKIRIN2, TRIM41, YME1L1, SEPHS1, FAM222A, TRAM1, KCNS3, CIMAP3, NDUFC1, UBR5, NIPBL, IPMK, TTLL4, EEF2KMT, SORT1, IPO11, PPP3R1, ROCK2, MET, CACNG7, SLC25A53, TMX4, TMEM140, PIBF1, ZNF652, CCNI, BCHE, GPR63, ZBTB44, DNAJA1, GCFC2, SMYD4, CDCA7L, ZNF302, CLDND1, CCNK, PSD3, UNC13C, MEPCE, HSPA4L, CCT6A, MDN1, ZDHHC21, TSLIG2, ZNF800, TXNRD2, CYP51A1, RPL12, SDHD, MYEF2, ATP6V0A2, FAM229B, HELLS, GATAD2A, UBR4, OTUD3, RRBP1, MFAP3, NEFL, CECR2, SLC35F1, SUSD6, OLR1, EVC, PACSIN2, MSH3, DDRGK1, POLR1F, ATIC, SOD2, XPO7, CLBA1, NFE2L1, IRS1, AMFR, OPA3, ATF2, SAMD5, CEP89, STAT1, CCNY, OXCT1, ZBTB37, CARF, SMG7, TAX1BP3, ANKIB1, KCNAB3, STIM2, RBAK, NUDCD2, HLA-A, RASAL2, MAPK13, TMED7-TICAM2, KCNS2, TP53, TIMM8A, SLC2A8, GVQW3, C1orf167, C11orf87, SSBP2, CDC5L, CENPE, ZNRF2, TNFRSF10D, AHCY, ZDHHC9, MYBBP1A, IER3IP1, TCF25, CSNK1G3, YY1AP1, RILPL2, EIF2AK2, MRPL3, ALDH1B1, EXOC8, XPR1, RIOK2, ATPSCKMT, SULT1A1, DPP7, TNFRSF11A, THRB, NKD1, DNAJC24, TRIM23, AEBP2, ANKRD50, BLZF1, GNS, NCK1, PRR5, SIK3, FAM161B, GNPDA2, STK32B, GSN, PIH1D2, CEP41, NRG3, GATD1, AIG1, USP22, FAM227A, FRRS1L, HYCC2, ZNF318, B3GNT2, CACYBP, SLC39A6, TUBGCP3, PYCR2, LVRN, ATP11C, EPCIP, IQUB, MNMIP1, FOXD1, ARHGAP11A, UBTD2, COMMD9, SYT6, CHURC1, KCTD10, PCYT2, CCDC59, CCNE2, MKKS, AGFG1, NEXN, PSMC6, SNX29, TARS3, XPNPEP3, PDCL, YRDC, VPS39, PAPSS2, EIF4G3, SLC2A3, TRPV2, NPEPPS, SNAP29, CABP7, FCHSD2, ZNF404, ENOPH1, CDC50A, ADGRE1, PTP4A1, TIMP4, LENG9, MBD5, CD151, CPS1, RPP30, MAPK6, NXN, MESD, SPC25, ZNF774, TMEM259, DDX18, JAG1, PALMD, RPL22L1, MCM5, MAP2K1, ARGLU1, NDUFAF4, ZNF445, TBC1D16, IRAK1BP1, GALNT13, TSR2, CYS1, S100A16, CENPK, XTBD1, NSUN3, SEC62, ENTPD7, ITGAV, TSPAN12, ALKBH1, RNF181, HARBI1, MAP2K6, PDE9A, FOXF1, ZNF501, IAH1, ATOX1, GLRB, TAF1C, SELENON, KCNQ5, LY6K, SNRPD1, MED29, FAM151B, VPS36, HLCS, WDFY2, MRPS18C, RAB1A, HOOK3, AHR, GAR1, NUF2, TCEAL9, RBM45, KCTD7, NDUFB5, TFAP2A, POLR1A, SRSF6, ILRUN, KMT2E, KDM7A, CSDE1, CADPS, USP35, QKI, NOL10, ARID3B, IQCH, TNRC6C, SMAD2, SLC6A15, TSKU, CDC73, CA8, BCAS4, ORC3, SS18, WASF2, TOR1B, TRMT9B, ARMC1, FBXL20, NAXE, CHD4, PHC1, TRAPPC9, SENP6, TPRG1L, SMC2, ANXA9, BICD2, GAB1, ST6GALNAC5, EPCAM, UBE2V2, RBM8A, LRCH3, RPUSD1, IQSEC1, RNF41, ARFRP1, ITGA4, TM2D2, GUCY1A1, PDIA6, LARP4, SLPI, NFE2L2, MLF1, CES3, ZNF592, HIPK3, PRCP, CNTN4, C1GALT1C1, RHOB, FBXL3, POU2F3, CREBZF, STK32A, TAOK1, RYR3, PPP4R2, EXT2, PKIB, KNOP1, ADAM21, KLK10, RAB3IP, PUSL1, LRAT, ST6GAL1, TNFRSF10A, SLC36A1, ZNF443, CXCL1, CCDC117, HNRNPK, CD14, METAP1, TYMS, NDUFS5, NOS1AP, FBXL22, ALS2CL, RCHY1, CACUL1, DDX1, NDN, AP5Z1, C15orf40, DERA, DRAM2, IFNLR1, C3orf38, LRRC61, PTGER1, SECISBP2, SECISBP2L, PARP8, RNF180, RPL13A, CALHM4, GID8, MLEC, TCF4, RRM2, LRRC8E, ZC3H8, SSTR2, FABP7, TPR, SETD9, GSE1, ASPHD1, BAMBI, WDR36, PSMC3, PTRH1, EMP2, ZNF117, LYPD1, DNPEP, ANKRD42, TMEM52B, CRYBB3, RALGAPA1, TRIM44, MTHFD2, BLOC1S2, EXOC5, SREK1, ALG14, SEC23IP, LSM6, KRR1, AMN, SLC25A51, YAP1, APBA1, BTBD8, SLC51A, LUZP1, TMEM70, WEE1, SC5D, KMT2C, EIF4E, TLL2, ACAA2, LIPT2, RAB11FIP1, AHDC1, DIXDC1, CCDC3, EIF3F, ATG12, TMUB1, ERLEC1, ZFP14, CRIPT, TNKS2, SUGP1, COMMD10, METTL16, BCLAF1, EIF2AK1, HDIP1, DNM1, ADK, CSE1L, KCNE2, SPCS3, ZNF616, ZNF621, UBASH3B, CREB3L2, ATXN7L1, PEX2, PRR11, GMPS, MRPS10, STON2, PGRMC1, RPL26L1, C3orf70, RBM11, BDKRB2, MIER1, FANCA, FBXL17, DLD, SORL1, CAV1, TRAPPC3, USP37, SLC2A12, SIRT5, SULF1, TMEM165, ADAM17, SLC24A2, WDR53, NID1, NRG4, C2CD3, IVNS1ABP, ZNF75A, GRTP1, FBXO22, DENND4C, HAT1, ZNF83, MRPL19, KRT8, ANXA2R, POLH, NCAPG2, LGSN, TMEM33, STRIP2, WASF3, DEK, CERS4, SUDS3, LARP4B, PFKL, SMAD4, SAMD9, DYNLT3, DRAM1, GTF2A2, COX17, OLA1, LMBR1, PAX3, SLC13A3, IFT54, RBM23, ITGA2, NKX1-2, SART1, APTX, EID2B, TXK, RBL1, RNF19B, NUDT12, SCRN3, RBFA, POLD4, CENPN, NUP54, RASA1, EGFLAM, TBC1D19, SCYL3, KLHL20, TRIP11, SRD5A1, PHACTR2, VTI1A, ZFAND5, PLEKHG3, LPCAT1, BMERB1, CACNB4, SLAIN2, PCSK6, PRPH2, ERP27, NCAPD2, B4GALNT1, UGT2B15, SH2D4A, ALYREF, NMRK1, PDAP1, DTWD2, AMER2, IPO5, GABARAPL1, ATP13A3, ZNF148, UBAP2, KDM5A, ZNF611, CDC42SE2, CHST15, VWDE, PTDSS2, GJA1, ABCA1, SLC67A2, CCDC47, HNRNPDL, USP44, BNIP3L, HOPX, YTHDF3, DDX17, CTSS, LRRK1, LPAR1, L3HYPDH, DNMT1, EIF5B, EPHA7, CDR2, ABL2, MYRIP, ATP9B, MRPS33, NME1-NME2, HNRNPA2B1, ZNF655, MTFR1L, SUPT16H, SLC23A2, TC2N, VIM, SNX25, IGF2, TXNDC15, FGFBP1, MAN2A1, EGLN3, MZT2A, PAM, SLC25A38, FRS2, XYLT2, NDUFB4, PDCD6IP, BRWD3, NUP35, DPP9, RRP9, GAL3ST1, CCT2, YWHAE, TMEM98, DNAH11, ARMH4, ERLIN2, ADAM22, DNAL1, HIF1AN, KLF10, OST4, NHERF2, REEP2, RMP64, MAFK, TCF15, PPWD1, MYOZ3, ADAM23, CRCP, LEPROT, CHLSN, PIP4K2A, MEIS1, HINT1, PDS5B, SDC2, CTSB, REEP1, NFIL3, CASD1, COPS6, KIF20A, CYSTM1, TACC3, GCNT2, MED28, WDR17, TXNDC9, PCDHB2, HTR1B, WDR75, AK6, WDR77, RNF144B, LMO4, LIAS, ARL6IP5, TAS2R4, SACK1H, PALM2AKAP2, H2BC5, VPS53, SERPINI2, MRPS35, NMNAT2, CCNT2, TNPO3, AASDH, ZNF274, TUBE1, STEAP3, PUM3, COL18A1, CDK6, TIMM17A, RRP8, CENPC, FBXW8, STARD9, PARD3, TTC39B, RRP36, RNF216, ZBED4, NOS1, ZNF529, DUSP3, RAB18, ZMYM1, P2RY1, TOR1AIP2, DUSP22, INSIG2, SLC30A4, CBLC, IRF2BP2, SSBP3, ZNF214, TEX9, MSH2, MRTO4, GOPC, TMEM225B, PDPR, MTF2, GDI2, STX16, IKBKE, FOXP1, AARS2, SH3RF3, SYNE4, ZNF839, NOC2L, KDELR2, GPCPD1, ATXN7L3, DRG1, JADE1, CD109, GPR39, MRPS2, EMC4, JAM2, SLC25A26, PIGC, TTF1, SOCS6, ZNF831, VDAC2, ZNF664, DNAJC18, POFUT3, PPL, PSAT1, LNP1, NEMP1, SCN4A, STARD4, KRT23, THUMPD1, GLIPR1, CAD, MCL1, UVRAG, SLC38A11, MAGOHB, OPA1, TLN1, FMO4, EPGN, PPP2R1B, KLC3, PDE7A, TARDBP, H4C16, METTL15, CLPB, PCYT1A, SUMO1, TENT2, GM2A, RTRAF, NES, ANKRD26, SEC23A, UBE2H, PPDPF, INAFM1, TIPIN, TMTC3, HMGCLL1, ZNF543, ESYT2, NHS, PRPF40A, ZMYND8, IGSF10, GALM, TTC19, PTPN18, DLC1, HMCES, USP7, DPH6, PARP2, ZNF175, GPLD1, RINT1, SELENOI, LXN, CERS3, ANO3, RIOX2, AGO3, ADCY9, DENND2D, NIFK, TMEM120A, RPS6KB1
Column: pgen.1008977.s007.xlsx-TableS1-PAS_SNPs-Gene_Symbol

Genes (320): NUP54, USP3, DFFB, POLI, CCDC43, TNFRSF10A, RAB11FIP1, KIAA0753, GIMAP7, SKIC3, TLL1, MRPS18C, TRIO, QRSL1, CLPB, CNIH2, CLDN1, CDK17, TRAFD1, PPP2R1B, AVL9, DPY30, LRRK1, COL28A1, ITGAV, BECN1, PJA2, IRF5, HLA-DQA1, EIF2AK1, TXNRD2, WDR33, DIP2B, DNAL1, NREP, CDC50A, RBM45, NOA1, SRD5A1, TM4SF18, ADAM22, PANK3, H2AZ2, CDT1, GCSH, GVQW3, GPD2, ANKIB1, CLBA1, ZNF525, AHNAK2, SUGT1, LYPD1, KLF2, SLC2A5, LUZP1, TMEM165, MARCHF8, ZSWIM7, PARP8, DIP2A, MBD5, TMEM161A, OCIAD1, MET, GK5, LGI4, UGGT1, ZNF681, LVRN, RHOJ, CCNG1, GIMAP1, FAM135A, UBAP2, PDPR, UBE2D3, COL1A2, TMPO, RABGEF1, DRAM1, MYO9A, PHLDB3, RNF41, MGP, TNFRSF11A, CACUL1, PTPN18, RIGI, LGI2, OR51E1, KTN1, RPAP3, OPTN, EIF2A, SUDS3, LPCAT2, OLA1, POT1, ACTR2, ZRANB2, ST8SIA1, ZNF483, HACD1, ACACB, TMX1, ZNF417, BAG2, KCNAB3, EPCIP, S100A14, CNOT8, TFIP11, HINFP, AMFR, PRCP, SRGAP1, USP37, RAB3C, RPL22L1, CHURC1, SURF6, EID2, INSIG2, MFN1, ZNF93, PCDH7, PLEKHG3, MTMR2, SDR42E1, CDK3, SP110, MARCHF1, ARL6IP5, SLBP, PIAS2, HIPK3, MRTO4, PTER, SNX31, WASF2, THBS2, CHDH, CLGN, ARF3, ARMC1, LPCAT1, DNAH11, PPM1K, IMMP2L, ENTPD2, WDR12, ZNF529, RIOX2, GSTA4, CAV1, PRKX, DUSP3, NARS2, PTPN21, MOCS2, NAALADL2, NFKBIE, ROCK2, WDR36, PRTFDC1, METTL18, GSTO1, HNRNPDL, NT5DC3, BLOC1S2, IGFLR1, PHLDB2, CPS1, SMAD2, ETNPPL, UTP4, TNIP3, SHMT1, NMRK1, PREX2, PARP2, SLFN5, MTRF1L, ATIC, SDHD, MYEF2, ELL3, CERS4, MT1M, DENND4B, DSG3, HIF1AN, OSGEP, MS4A7, FBXL17, C8orf34, IL13RA1, WDR73, JCAD, MAN1A2, CYP51A1, PTGFR, MTRR, ANKRD42, SFXN1, IGSF11, TRIM4, NUDT19, ZNF268, ZDHHC21, XPO4, RALB, IRAK1BP1, AIG1, SACM1L, USHBP1, CEP41, TBXA2R, OTUB2, NDUFAF5, DEK, CHKA, YRDC, TSPYL6, PTGR2, PGRMC1, SP6, B3GLCT, SLC27A2, SPTLC1, SARS1, POLR1A, RPL9, APOC1, BCAS4, ZNF732, MKKS, ITGA4, FAM222A, ADI1, ERMAP, SLC35F5, SCCPDH, GPR155, NAB1, SELENOI, EXOC4, MYOZ3, DEPDC1B, ARHGAP18, MLF1, NHERF2, ADGRE1, EIF3F, PRPH2, PRR11, GGCX, ACO1, ENPP1, CREG2, TENT2, ACSBG1, WFDC3, TMEM176A, MRPS10, FN1, H4C16, TMEM33, PSD3, PANX1, TMEM98, SLFNL1, FPGS, ATXN3, GLRB, ARPC5, SLC35E3, ANGPT2, KNTC1, TP53RK, RIIAD1, HEATR1, RTL9, PDZD8, NCR3, GNS, SPIN2B, CEP43, ZNF831, P4HA1, GPR180, STK17B, RRM2, SLC51A, TRIP6, DHRS7, MIER1, RNF169, DHTKD1, PPT1, FCHSD2, PPM1N, VPS37A, SEC62, SLC15A2, PCDHB5, PCDHB2, NDUFV3, LTBP2, EIF4E, SLC6A11, RBM11, NDUFS1, TRAPPC3, PAM, VWDE, C9orf78, STRIP2, WDR41
Column: pgen.1008977.s009.xlsx-Summary-Gene_ID
Caption: 5% with a pA-QTL in at least one tissue (see examples in Fig 2B–2D; **S3 Table**)  PAS pA-QTLs and their association with eQTLs and GWAS SNPs.(XLSX)  Click here for additional data file

Genes (320): TMPO, B3GLCT, SUGT1, DEPDC1B, PANX1, NMRK1, TRIM4, ENTPD2, METTL18, ENPP1, EXOC4, EIF4E, UTP4, AVL9, IL13RA1, MYOZ3, USHBP1, RBM45, WDR33, AIG1, NUDT19, JCAD, GLRB, LPCAT1, SNX31, CHURC1, PRKX, GSTO1, PPT1, PTPN18, ZNF529, RALB, SUDS3, ETNPPL, THBS2, ZNF681, IRF5, IGFLR1, FPGS, BLOC1S2, NREP, PCDHB5, DEK, PTGR2, KNTC1, TMEM165, RNF169, CLBA1, RPL9, WDR73, SLC6A11, TNIP3, CHDH, PSD3, RHOJ, LGI2, PPM1K, OR51E1, DPY30, RRM2, PIAS2, DIP2A, MYEF2, CLGN, UGGT1, SEC62, ZSWIM7, ATXN3, PCDHB2, GPD2, MTRF1L, BCAS4, WDR41, SP6, ACTR2, TSPYL6, P4HA1, PJA2, RNF41, USP37, ARHGAP18, ZNF732, PPM1N, UBE2D3, ZNF483, PRCP, GPR180, MS4A7, SLC35E3, ZNF93, ZRANB2, AHNAK2, ADI1, PARP2, MAN1A2, CLPB, ARL6IP5, ACSBG1, INSIG2, NT5DC3, SPIN2B, GNS, OSGEP, RBM11, DIP2B, XPO4, ZNF525, TM4SF18, PTPN21, MFN1, ITGAV, TMEM161A, MARCHF1, TXNRD2, PARP8, ZNF417, RIIAD1, VWDE, EIF2A, PRR11, QRSL1, SLFN5, GSTA4, UBAP2, MT1M, LRRK1, LVRN, GGCX, HIPK3, MYO9A, MRTO4, PHLDB2, C9orf78, PLEKHG3, ARMC1, KLF2, MET, TMEM98, BECN1, FAM135A, GCSH, SFXN1, NOA1, EID2, PGRMC1, LGI4, MGP, SRD5A1, VPS37A, WFDC3, NARS2, POLR1A, ARPC5, TP53RK, GIMAP7, CHKA, GIMAP1, SELENOI, FAM222A, PANK3, PRTFDC1, SLBP, CEP43, EIF3F, LYPD1, WDR12, RAB3C, MRPS18C, LUZP1, FN1, OTUB2, ZNF117, TNFRSF11A, DNAL1, CEP41, SMAD2, EPCIP, SOD2, TFIP11, TNFRSF10A, ATIC, HINFP, NDUFAF5, GK5, TRAPPC3, CPS1, OPTN, SLC27A2, LTBP2, STK17B, SRGAP1, DSG3, MBD5, FCHSD2, RPL22L1, DFFB, DUSP3, TRIO, SLC35F5, NAALADL2, HACD1, TBXA2R, H2AZ2, HIF1AN, TLL1, ANKRD42, DHTKD1, H4C16, RTL9, S100A14, CDT1, SURF6, WASF2, PTGFR, RIOX2, TMX1, USP3, BAG2, ADGRE1, SHMT1, MOCS2, TRAFD1, TENT2, KIAA0753, IGSF11, EIF2AK1, MIER1, HLA-DQA1, TMEM176A, PHLDB3, DRAM1, ROCK2, CNOT8, DNAH11, MTMR2, PREX2, ANGPT2, OLA1, OCIAD1, CACUL1, ERMAP, ITGA4, DHRS7, SLC2A5, RABGEF1, MKKS, PCDH7, SDHD, PPP2R1B, CDK17, YRDC, SLC15A2, TMEM33, TRIP6, NCR3, COL28A1, LPCAT2, NFKBIE, IMMP2L, SP110, ANKIB1, CCDC43, AMFR, COL1A2, RIGI, SKIC3, MLF1, CAV1, KTN1, C8orf34, SACM1L, STRIP2, CREG2, ACO1, ELL3, ACACB, NDUFV3, SLFNL1, PTER, SPTLC1, ADAM22, SLC51A, MRPS10, PRPH2, PDZD8, CDC50A, PDPR, NUP54, ZNF831, CLDN1, PAM, ZDHHC21, CERS4, NAB1, HEATR1, ARF3, MARCHF8, GPR155, DENND4B, CNIH2, SDR42E1, CDK3, SCCPDH, ZNF268, KCNAB3, CCNG1, WDR36, FBXL17, POLI, ST8SIA1, RPAP3, POT1, APOC1, MTRR, IRAK1BP1, HNRNPDL, NHERF2, NDUFS1, RAB11FIP1, CYP51A1
Column: pgen.1008977.s009.xlsx-Summary-Gene_Symbol
Caption: 5% with a pA-QTL in at least one tissue (see examples in Fig 2B–2D; **S3 Table**)  PAS pA-QTLs and their association with eQTLs and GWAS SNPs.(XLSX)  Click here for additional data file

Genes (304): PREX2, POLI, HEATR1, LGI4, PANX1, HINFP, NAB1, LSM8, MGP, RPL9, CEP43, SLC35E3, ADI1, RALB, PRKX, IMMP2L, DFFB, NFKBIE, PLCD3, PIAS2, NCAPD2, ZSWIM7, POLR1A, CCNC, KTN1, OSGEP, EIF2A, FAM222A, PRCP, MOCS2, CRIPT, C9orf78, GGCX, MARCHF8, NDUFS1, PGRMC1, ERMAP, ZNF737, ACTR2, DUSP3, MET, AHNAK2, CDC50A, IRF5, TBXA2R, TLR6, INSIG2, SFXN1, NDUFAF5, NDUFV3, ITGA4, ANKRD42, PAM, UBAP2, RAB3C, NUP54, CLDN1, WDR73, NREP, TARS3, PHLDB3, POLR3G, ZNF529, PPT1, P4HA1, AEBP2, PTPN21, MARCHF1, LVRN, FN1, SMC2, JCAD, DENND4B, GATB, ARF3, EPS15, SLC35F5, ZNF681, PPM1K, MIER1, IRAK1BP1, YME1L1, USHBP1, KIAA0753, SLC15A2, DENND1B, ERLEC1, IL17RA, CASD1, MRTO4, ARPC5, TMX1, UTP4, GOPC, MS4A7, ACACB, ABLIM1, ADAM22, EPSTI1, MTRR, TRAPPC3, SNAPC3, ELL3, FBXL17, GEMIN4, SLC2A5, FPGS, WDR33, DSG3, CHDH, MRS2, IGFLR1, L3MBTL1, SDR42E1, CDC42SE1, RHOJ, AVL9, EIF4E, B3GLCT, TMEM165, NDUFS5, RABGEF1, CIMAP3, H2AZ2, NT5DC3, ANGPT2, TTC9, MTF2, NCR3, WASF2, CHKA, BAG1, TNFRSF11A, GPD2, CCNG1, DHRS7, ZDHHC21, ZNF268, IFT54, ESYT2, GSTA4, CLBA1, AMFR, ATP8B1, MTMR2, FAM229B, COL28A1, MRPS10, TRIO, PDPR, SNX10, DCBLD2, ZNF93, DCP2, HACD1, RIOX2, CRAT, ATIC, OR51E1, PTGR2, LGI2, ESF1, GIMAP1, NMRK1, OLA1, TRIP6, ZNRF2, ROCK2, SLC2A3, XPR1, MTHFD2, XPO4, SP110, SACM1L, MYO9A, PPP2R1B, DIP2A, ACO1, PCDHB2, COL1A2, UBE2D3, CCDC43, TMEM33, SRGAP1, PRPH2, HIF1AN, BCAS4, OTUB2, MFN1, TMEM231, RTL9, RPAP2, B4GALT1, RBM45, HLA-DQA1, MAN1A2, DIP2B, GNAL, APOC1, GCSH, RPL22L1, STK17B, EXOC4, S1PR3, BLOC1S2, CAAP1, PDZD8, SLFN5, SNX31, SULF1, SPIN2B, L3HYPDH, GM2A, CERS4, ENDOD1, KCNAB3, CEP41, AP5Z1, CACUL1, TMX3, ARMC1, ZNF417, GVQW3, ASB1, RNF41, WFDC3, CERS2, TOR1AIP2, PTGFR, GNS, DPY30, ZNF483, UGGT1, HOOK3, SLFN12, EIF2AK1, SPATA2L, NHERF2, SURF6, PTER, ENPP1, ISG20L2, MED4, RPAP3, SRD5A1, SELENOI, SPTLC1, AK1, TMEM98, PARP8, PHLDB2, DRC9, SCCPDH, LPCAT2, LRRK1, HIPK3, NKPD1, PARP2, METAP1, ANKRD50, DNAL1, TLL1, HLA-A, HLA-E, PANK3, RIGI, TMPO, SUGT1, TNFRSF10A, APPL1, SUDS3, CCDC71L, KLF2, HDAC2, MKKS, CHURC1, CLGN, THBS2, ACOT2, QRSL1, CYP51A1, TXNRD2, GPR155, SKIC3, ARHGAP18, MT1M, HNRNPDL, RNF169, ALDH6A1, GPR180, MED28, GCFC2, TP53RK, SHMT1, KBTBD2, TRIM4, SMAD2, OPTN, IFT38, WDR41, WDR13, LNPK, BECN1, MTRF1L
Column: pgen.1008977.s009.xlsx-Adipose_Subcutaneous-Gene_ID
Caption: 5% with a pA-QTL in at least one tissue (see examples in Fig 2B–2D; **S3 Table**)  PAS pA-QTLs and their association with eQTLs and GWAS SNPs.(XLSX)  Click here for additional data file

Genes (305): FPGS, CLGN, LVRN, DRC9, SFXN1, PRPH2, TARS3, WDR41, SPATA2L, CAAP1, DIP2A, XPO4, GGCX, DSG3, GATB, EPSTI1, MED4, KBTBD2, OTUB2, SELENOI, SLC35E3, FAM229B, AMFR, SNX10, TMPO, RALB, ZNF117, ANGPT2, P4HA1, RPL9, CRIPT, IFT38, TTC9, RAB3C, PRCP, TP53RK, ROCK2, ADAM22, DHRS7, AHNAK2, RBM45, MS4A7, CEP43, PARP8, HIPK3, NAB1, TMEM231, NDUFV3, ZNF681, ARMC1, ITGA4, SNX31, ZSWIM7, OSGEP, ASB1, PARP2, PANX1, SLC15A2, ZNF268, ARHGAP18, RPL22L1, L3MBTL1, NT5DC3, NMRK1, PPT1, DCP2, METAP1, ERMAP, CHDH, ESYT2, MARCHF8, ABLIM1, NUP54, UTP4, ZNRF2, SMC2, RIGI, WASF2, CCDC43, KTN1, CCNC, SKIC3, ERLEC1, POLR3G, PAM, RIOX2, TRIP6, S1PR3, CLBA1, SLC35F5, PTPN21, CDC42SE1, CYP51A1, MOCS2, CLDN1, ZNF93, ISG20L2, DENND4B, IRAK1BP1, CASD1, SUGT1, JCAD, PTER, APOC1, MTF2, TMX1, EPS15, NCR3, CCDC71L, GCFC2, WDR13, PDZD8, PTGR2, LNPK, SDR42E1, RHOJ, IRF5, ACACB, MRTO4, SLC2A5, TOR1AIP2, ARPC5, ATIC, ATP8B1, HLA-E, DUSP3, POLR1A, QRSL1, B4GALT1, COL28A1, TMEM98, ENDOD1, PTGFR, PCDHB2, SLFN12, TMX3, SP110, PREX2, AVL9, SLC2A3, GPR180, ACOT2, UBAP2, OPTN, PRKX, ANKRD42, TRIM4, PIAS2, EXOC4, LSM8, SMAD2, ELL3, PGRMC1, PPP2R1B, MTMR2, CERS2, LGI4, TNFRSF11A, ZDHHC21, SCCPDH, GCSH, TRIO, BECN1, GSTA4, DCBLD2, USHBP1, ZNF417, ACO1, MTHFD2, HLA-A, SRD5A1, SHMT1, TBXA2R, L3HYPDH, CACUL1, ZNF529, AK1, IMMP2L, DNAL1, MRPS10, NCAPD2, MED28, NKPD1, HIF1AN, INSIG2, WDR73, DENND1B, HOOK3, IGFLR1, SPTLC1, XPR1, MRS2, HLA-DQA1, MGP, YME1L1, PPM1K, CDC50A, BAG1, TNFRSF10A, SPIN2B, LGI2, IL17RA, LRRK1, TRAPPC3, MARCHF1, THBS2, SLFN5, UGGT1, GIMAP1, MIER1, PANK3, EIF2AK1, KLF2, DIP2B, TLL1, CHKA, APPL1, WFDC3, H2AZ2, RPAP2, DFFB, ANKRD50, FBXL17, MFN1, NDUFS5, MKKS, ESF1, SRGAP1, CEP41, GOPC, SNAPC3, GNS, SURF6, PLCD3, CRAT, ACTR2, HINFP, MET, EIF4E, HNRNPDL, COL1A2, MAN1A2, RABGEF1, POLI, CERS4, FAM222A, TMEM165, SUDS3, HEATR1, AEBP2, HDAC2, NDUFS1, C9orf78, GEMIN4, GM2A, NREP, PDPR, MTRF1L, ZNF483, CHURC1, PHLDB3, GPD2, PHLDB2, KIAA0753, DPY30, GPR155, IFT54, EIF2A, SOD2, BCAS4, TXNRD2, MYO9A, OR51E1, BLOC1S2, ENPP1, GNAL, RPAP3, TLR6, RNF169, ADI1, CCNG1, RTL9, MT1M, CIMAP3, ZNF737, UBE2D3, AP5Z1, STK17B, LPCAT2, B3GLCT, KCNAB3, HACD1, FN1, OLA1, RNF41, ARF3, TMEM33, SACM1L, NHERF2, ALDH6A1, WDR33, SULF1, NDUFAF5, NFKBIE, MTRR
Column: pgen.1008977.s009.xlsx-Adipose_Subcutaneous-Gene_Symbol
Caption: 5% with a pA-QTL in at least one tissue (see examples in Fig 2B–2D; **S3 Table**)  PAS pA-QTLs and their association with eQTLs and GWAS SNPs.(XLSX)  Click here for additional data file

Paper: PMC7451987 (part 2 of 5)
